Paper: PMC5802159
Gene lists read by software from the paper's tables and supplementary files (Rummagene). Names were converted to human gene symbols, whatever the organism studied; row order is not kept.

Column: mmr-17-03-3481.nxml--Gene_symbol
Caption: of 21 proteins were differentially expressed in the PIF binding proteins of HEK 293 (**Table I**)  List of differentially expressed proteins, identified using iTRAQ analysis, between PIF and PIFscr binding of cytoplasmic extracts in HEK293 cellsAPPMYO1DMYH10MCM3APTUBB2CMYO1CTPM4TUBBTUBA1BTMOD3LDHBTPM3KRT14KRT10MYH14KRT16KRT1KRT2HSP90AB1HBDHBA2; HBA1
Genes (20): APP HBD HSP90AB1 KRT1 KRT10 KRT14 KRT16 KRT2 LDHB MCM3AP MYH10 MYH14 MYO1C MYO1D TMOD3 TPM3 TPM4 TUBA1B TUBB TUBB4B
